Paper: PMC6340885
Gene lists read by software from the paper's tables and supplementary files (Rummagene). Names were converted to human gene symbols, whatever the organism studied; row order is not kept.

Column: oncotarget-09-37616-s003.xlsx-Sheet1-Unnamed_1
Caption: profiling of piR-8041-exposed U87 cells. The analysis yielded 214 transcripts that were differentially expressed (**Supplementary Table 4**)
Genes (181): ACADM, ACLY, ACOT7, ACTG1, ADAM19, ADD3, ADSS2, AGO2, ALCAM, ALDH3B1, AMD1, ANKRD52, ANXA7, AP1S1, APPL2, ARHGAP12, ARHGAP21, ARK2N, ARPP19, ATF5, ATP1B3, ATXN7L3, BBS7, BEND5, BIVM, BRIX1, CACNB3, CARD10, CCDC91, CCNG1, CDC26, CENPK, CERK, CFAP20, CGGBP1, CLCN6, CLIP1, CNOT2, COL1A1, COL7A1, CSE1L, CUL4A, CYTH4, DDX42, DDX59, DEPDC1B, DHRS3, DHX15, DHX38, DMBT1, DNAJB11, DNAJB2, DNAJC10, DNAJC5, EBP, ECT2, EIF3L, ELF4, ELOC, ERLEC1, ETFB, FAM120AOS, FANCL, FARSA, FBXO30, FRG1, GFPT1, GPR180, H4C12, HACD2, HIPK2, HSPA5, HSPB8, IER3, IFFO1, IFI16, IRX5, ISG20, KDSR, KLF6, KPNA3, KRT80, L3HYPDH, LMO4, LSS, MAP3K7, MAP4K4, MARCHF3, MBNL2, MC1R, MCMDC2, MGAT2, MGAT4B, MIS12, MRPL21, MTERF3, MTF1, MTFMT, NBPF3, NCK1, NCS1, NELFB, NFATC2IP, NIBAN1, NME1-NME2, OXSR1, PAK4, PDCD10, PLRG1, PMEPA1, PNO1, POMGNT2, PRDX5, PSMC4, PTMA, PTPN11, PURB, RAB8B, RALGDS, RASSF1, RBM4, RECQL, RHOC, RIMS3, RPF1, RRAD, RUFY3, S100A16, SCD, SCRN1, SDC1, SEPTIN11, SERTAD1, SGSM2, SH3BP5L, SHARPIN, SLC2A3, SLMAP, SMAD6, SNAPC4, SNX5, SPCS3, SPIN4, SRF, SSR1, STK3, STX10, SULT1A3, SUN2, TFPI2, TICAM1, TKT, TMEM101, TMEM106B, TMEM167A, TMEM33, TNFRSF10D, TOP3A, TPM4, TRIB3, TRMT13, TSC22D1, TSC22D3, TSEN15, TSLIG3A, UBA5, UBA6, UBXN4, UGCG, USP1, VPS26A, WDR1, WDR37, WDR59, XPNPEP1, YEATS2, YES1, YY1AP1, ZBED5, ZC3HAV1, ZRANB2
